Paper: PMC7040006 (part 1 of 4)
Gene lists read by software from the paper's tables and supplementary files (Rummagene). Names were converted to human gene symbols, whatever the organism studied; row order is not kept.

Column: 41598_2020_60065_MOESM3_ESM.xlsx-Table_S4-Unnamed_2; 41598_2020_60065_MOESM3_ESM.xlsx-Table_S5-Gene_name
Caption: 7d of XXL-incubation. Altogether, 1,864 proteins were included for quantitative proteome analysis (Supplementary Tables **S4**)  Supplementary Table S4-S5-S6
Genes (1854): CZIB, GNA11, MRPL45, NMT1, ATP2A2, HNRNPA2B1, FXR1, RPS27A, EBNA1BP2, OLA1, EXOSC4, PEBP1, STT3B, KPNA2, UBAP2L, DIABLO, VCAN, TJP2, NOSIP, MAP1A, PSMD5, RPL28, EMC1, AP3B1, GFPT1, FASTKD4, PTBP1, KRT8, MRPS22, DHCR24, PITPNB, COX4I1, PPP4R1, DKC1, PTGES3, ZYX, MRPS7, HEXB, COPS7A, CNOT12, HIBCH, SERBP1, CNN3, DUT, TARDBP, RTRAF, TCP1, ARHGEF2, RER1, MYH14, FAM114A1, RAI14, PSMD8, MRPS28, PARP1, CELF1, DTYMK, DHX30, UFL1, STIP1, ARMCX3, PLCH1, RELA, MRE11, FUBP1, RPL11, GNG12, NEK7, MAK16, SLIRP, RPS6, MPRIP, ATXN10, PPP1CC, MAT2B, IPO5, TMED10, SUCLA2, TPBG, SRP14, RRAS, RAB7A, ITGA1, NACC1, LRP1, HNRNPR, BCAT2, PGRMC2, RPS13, PDP1, DAD1, FNDC3A, ATP6V0A2, HBD, ATXN2L, COPZ1, NPC1, PUM1, AHCYL1, SURF4, NSF, DIPK2A, MTREX, DPYSL2, PSAP, CNTNAP1, ACSF2, STX8, EEF2, GSPT1, PSMD11, PPAT, ASPH, ALYREF, ADRM1, PARVA, FBLN1, CCT6A, BCLAF1, DYNC1I2, CORO1B, MCCC2, ELAVL1, ACTR3, LASP1, RPL13, METAP1, POGLUT1, MPST, IDH3A, PTGS2, FLNA, RPL18A, IMMT, PSMC2, CSRP1, ABCE1, RMDN3, AP1B1, PDLIM7, FRMD8, MXRA8, CORO1C, CLTC, LAMP2, TACO1, MYH9, CHERP, UGDH, MRPL37, EIF4E2, NDUFS3, DAB2, SCP2, SKP1, DHRS4, SNX1, EML3, SRRM2, RPL12, HNRNPU, NDUFA9, YBX3, ARHGEF10, NDUFB4, ITM2B, PBXIP1, RALY, PDE12, RPS24, PTGS1, CD109, PLD3, DYNLL1, CTSC, ANXA7, TMED7, TP53BP1, CPSF6, DPP7, GMPPB, AGO2, RTCA, RAB6A, P3H1, FN1, RPLP0, STX7, RRAGC, TUBB4A, RSL1D1, RAB18, CIAO1, SF1, RPRD1B, SKIC2, SBDS, PALM2AKAP2, RUVBL1, AKAP12, HECTD1, TIMM50, AK2, DPYSL3, CCT3, EDIL3, STAU1, UPF1, YKT6, CNN2, COL6A2, STK24, SYNJ2, IQGAP1, NES, SMS, CTBP1, ALDOC, PHB2, LXN, TXNRD1, NUP93, VAPA, ARHGEF1, LPCAT2, CYC1, IVD, SART3, SMC3, ENAH, NOL6, ANXA1, C8orf82, PLOD2, GNL1, GJA1, FKBP4, HNRNPH1, FLOT2, SCFD2, MAGED1, NPTX1, SEC14L2, HSPA8, PSMC3, IDH2, EMC2, SNRPA1, DNM1L, ATP2C1, STRN4, TMEM43, ATL3, PPP4C, GSN, LGALS3, CORO2B, ATP13A1, CAPZA1, HAGH, NUDT5, PNP, CTNNA1, SSBP1, TMX2, BCAP31, TWF1, UFD1, SRP72, SUMF2, EFHD2, CAP1, RHOT1, GEMIN5, CSE1L, CCDC47, HSD17B10, PNPLA6, ARL8B, PSMA7, FLAD1, SUB1, PSMC1, FUCA1, OGT, EEF1E1, LTBP3, OPA1, ALG2, EPHA2, HNRNPM, RPS7, DLG1, ZC3HAV1, SNRNP70, SEC23IP, CBX1, PRPF40A, NECTIN2, EEF1A1, NHS, AK1, PCOLCE, GPX1, MCTS1, RARS1, SCCPDH, CCT7, NHP2, CAVIN1, SEC63, ARPC1B, UBA3, NACA, BAIAP2, ATP5PO, TMED9, DNAJC3, LACTB, TMEM109, HMOX2, RAVER1, APEH, PDIA5, PSMD13, SNX6, PSMD4, IDI1, TLN2, ATP2B4, RPN1, BSG, TKT, AAAS, TSN, HSD17B12, LGALS1, ANKLE2, RPS26, EIF5A, OSBPL8, MAN2B1, APMAP, RUVBL2, RAB1B, VCL, USP15, NDUFV1, PLAU, PRPSAP1, CBX3, RSU1, CAPZB, UCHL1, NAPG, RPL10A, VDAC1, EEF1G, SEPTIN7, MICAL2, P3H3, RHOT2, DPP3, ADK, MYG1, ATP6V0D1, SPNS1, IRGQ, EPHX1, SMTN, RCN3, PGAM1, WDR12, ENG, EIF3L, CDH2, PDHA1, GIGYF2, CPSF2, EIF3D, NDUFA10, TAGLN2, CIRBP, NIPSNAP2, NAE1, VDAC2, PPP3CA, G6PD, SF3B4, UBE2E2, NCBP1, RPL23A, ALDH4A1, NUP43, NPM1, DDX39B, SEC24D, NCBP2, HSPB1, APRT, COPG1, YWHAH, VASP, TNPO1, ECH1, SOAT1, FKBP9, CHCHD3, RAB14, CUL4B, PMPCB, PSMB7, RPS2, DECR1, KLC1, TUBB4B, CPD, ARPC4, IGFBP3, RPS4X, CRAT, RPS11, RPL32, DCXR, RPL27A, SARNP, FBN1, NASP, SPATS2L, NPR3, ARL6IP5, BZW2, PES1, PITPNC1, ACTB, GDI1, VPS51, CAPN1, UBA2, NARS1, TRIP11, PAPSS1, XPNPEP1, GTPBP4, U2SURP, TALDO1, GSTM3, CSTF3, NME3, SPTBN1, PUM3, SNRPD2, NDUFS1, RBM12, CDH13, SDR39U1, RPS28, PLAA, COG3, ARSA, STT3A, AARS1, GANAB, LOX, ARF5, PCNA, RPS25, IDH1, MCM6, UQCRQ, SNX4, XPOT, COL6A1, RPL8, STUB1, C4A, CFL1, SND1, PDLIM3, EEF1B2, MEMO1, MARCKS, CMPK1, ATP6V1B2, DCLK1, ROCK2, GNB1, PDXDC1, RPS8, MAPK1, VPS29, SCAMP2, ANXA10, LPCAT1, PPP1R12A, ELMOD2, KRT10, NDRG1, HNRNPF, PITRM1, SOD1, SNX3, PGM1, RNH1, PDLIM4, TGFBI, HGS, CARS1, COG2, RAB3A, ARCN1, RTN4, RPA1, ISOC2, FEN1, MCM3, INHBA, EIF2S1, ARHGDIA, GGT5, RPL5, SEC24A, CSPG4, COL8A1, SH3KBP1, RPSA, IGF2BP1, MRPL9, SLC7A5, EIF4A3, TSG101, MAP4K4, RPL10, POFUT2, IPO7, CNBP, ILF3, MTHFD2, PAPPA, COPA, MXRA7, EFTUD2, CAPZA2, CNN1, SERPINH1, PRPF4, SNRPA, HLA-A, PDF, XXYLT1, GNB2, PRRC1, AP2B1, SOD2, PRKAR1A, PRDX3, KHSRP, DNAJC13, SLC25A5, FTH1, NDUFAF3, RAP1B, MMP14, TARS1, ERLIN2, COLGALT1, PDLIM5, ARF1, HP1BP3, FLII, ABHD10, SLC25A12, RRBP1, PSMB4, STC1, PLAUR, DDX3Y, DDX6, SAR1B, EIF2B5, WDR26, CPQ, HNRNPA3, PSMC5, MSH2, PPP1R7, FAHD1, PLS3, PSMB1, RANGAP1, HAS1, EIF3K, RBMX, ZMPSTE24, PDHB, U2AF2, MAP2K3, EFEMP1, ECHS1, IARS1, SRSF6, EPB41L2, COL5A2, NT5DC2, DDX5, CDC73, DAP3, ASAH1, COPG2, NEU1, BOP1, TBCB, PAPSS2, SLC33A1, PTGES, PTRH2, ITGB1, PPP1CA, RPS10, CYCS, DDX3X, KHDRBS1, YWHAG, EIF4G2, NSDHL, SHMT2, EEA1, MAP1B, ISYNA1, CYB5R1, MYL9, SSRP1, DHX15, FERMT2, CPT2, COG4, GRPEL1, GFPT2, EIF2S3, ALDH1A3, CCT5, PACS1, PAICS, ADPGK, HOOK3, GTF2I, ACTG2, ECI1, ALDH6A1, ACSL4, ANPEP, LMOD1, EHD1, HARS1, PPP2R1B, IGF2BP3, RAC2, EIF6, PAFAH1B2, HNRNPK, GOLIM4, DNAJC5, NFKB2, ALDH3A2, CTNND1, LUM, SFXN1, CAPN2, MICOS13, GLT8D1, KRT2, IFI16, LDHA, HADHB, NUCB1, ARF4, PREP, LIMS1, SSR3, USO1, FDXR, ELP2, TM9SF4, SERPINB1, MICU1, LSS, TLN1, CCT2, RPN2, ABCD3, TMEM165, ANLN, WNT5A, TOMM22, ABCA8, HNRNPH3, ADSS2, CPNE1, LMO7, APOO, PRDX2, MSN, TES, MIF, ENO1, LAP3, L3HYPDH, PGK1, FGF2, NOMO3, PLOD3, RPS4Y1, CLIC1, PSMA6, DDOST, GNAI2, RPL6, SPTLC2, NIBAN2, AP2S1, SUCLG1, AASS, TMX3, NDUFB8, CCN1, NUP98, COL3A1, STOM, TMEM214, SEC16A, CBS, LARP4B, RAB23, ADAR, PPP6R3, TBL1XR1, COL18A1, GOLGA5, RPS3, NUP155, SERPINE2, FASN, KIF5B, PDIA4, MDH2, PARK7, RABGGTA, SLC35B2, CAPG, B4GALT1, CDK1, PIGT, NIT1, ITIH3, NDUFA6, FAM120A, ARSB, GSTM1, ACAD9, CTSA, RPS23, ITGA11, PSMB5, SLC39A14, SGTA, HNRNPL, CLASP1, OTUB1, LRRC47, ENO2, OS9, UGP2, HSPA5, DHRS3, PRKDC, HM13, SLC25A20, VAMP7, ACAT1, H2AC20, SGSH, CDC5L, CSDE1, PRCP, CNPY2, ELAC2, CCDC22, SRSF5, GCN1, GCLM, H4C1, EIF2S2, HSPH1, BUD31, SDHA, SERPINB9, CS, CLTA, ESYT2, NSFL1C, STAT1, EPS8, CTSD, DLST, ATAD1, PEPD, HSPA4, PELP1, TIMP1, HDLBP, SEMA7A, SNX5, COPB2, KIAA2013, RDX, ASS1, SMC1A, DLAT, HSPE1, ILK, WDFY1, CALU, BAX, BZW1, FADS2, GAA, CHMP2A, PA2G4, LMNA, GSTO1, TOMM70, PPIC, PEDS1, SRPRB, IMPA1, ACOT9, ATXN2, CUL1, PLA2G4A, KDELR2, EIF4G1, UBE2L3, PRRC2A, ARMCX1, DSTN, NCDN, TKFC, TSLIG3A, PRDX6, FLNB, ACO2, POFUT1, BAG2, PSMD12, ALPL, GLIPR1, EZR, ITPRIP, GOLGB1, PPP2R1A, CTSB, KRT5, RPS9, TPP1, TWF2, CTPS1, PYCR1, NCSTN, BPNT2, ERLEC1, NSUN2, DCTD, ACOT7, PSMA3, IGFBP1, PURB, SLC1A4, RDH10, MTA2, PPP1R8, NAA50, ARHGAP35, PRDX5, CPSF1, ESD, DBNL, GLRX3, KDM1A, TSFM, CPT1A, NANS, SEH1L, GALE, LARS1, GNAS, AHCY, H2BC12, DYNC1LI2, TMED5, AKR1B1, TUBA1B, TOLLIP, FXR2, RRM1, NRDC, PARP4, MAVS, LAMA1, AIFM1, ABCD1, KPNA6, EIF3F, ANKFY1, PSMD6, CUL3, PTK7, KPNA3, PSMA4, FUBP3, HEBP2, PGLS, LAMB1, EIF3C, ERO1A, TPM2, SRI, ALDH1L2, SPAG9, SYNPO, PRKAR2A, EXOC6B, PFKM, ANXA11, ISG15, WASHC4, ARPC3, RAB35, GCAT, SQSTM1, CFL2, NOTCH3, ANXA5, NUFIP2, HUWE1, EIF5, UGGT1, EMILIN1, PSMA1, LETM1, SLC2A13, COTL1, P3H2, MCM2, DNAJA2, PPM1F, MRC2, PHB1, VAT1, SURF1, PRMT5, OXCT1, ADH5, NAGK, AKR7A2, AIMP2, SFPQ, DIS3, PC, RPS14, ACAA1, NT5C, HBA1, PPA2, SPARC, ERGIC1, CEBPZ, ATP5PD, INF2, IFIT5, TCIRG1, SLC25A11, PPIA, RPS17, MINPP1, HNRNPC, SLC25A22, GDI2, KPNA1, HAT1, FNTA, HEXA, SELENBP1, HSP90AA1, DHCR7, RPL7, MGAT1, HNRNPLL, HSPA2, ADD1, STOML2, CCN2, HDGF, PLXNB2, IMPDH2, PSMA5, NRP2, SUGT1, CALD1, AFAP1, PRDX1, ASMTL, STRAP, LMNB2, FBLIM1, PDHX, PSMC6, MATR3, COL1A2, HTRA1, XRCC5, PUF60, RPS15A, CKAP5, SQOR, DDX19A, PDLIM1, HNRNPA1, LRPPRC, PTPMT1, GBE1, MYL12A, PSMD7, ATP5MG, FKBP11, EIF4A1, RAC1, SF3A3, ATP1A2, RANBP2, LDHB, CBR1, PLIN2, P4HB, DES, YBX1, SEC61A1, GOT2, BDH2, CTSZ, CDC42BPB, VWA8, POLR2G, RCC2, UBE2V1, SORBS2, EIF4G3, RPS5, GPS1, ATP5F1A, PLCB1, SCAMP3, GOLGA4, GORASP2, PRKAA1, CLPB, NQO1, LAMA4, G3BP2, ATP5F1B, AKR1C3, TGFB1I1, PON2, EHD4, GLUD1, CCT8, PSMD2, EIF2B4, ITGB3, ACAT2, SPTLC1, PTGES2, POTEE, IGF2R, RPS15, RAB11FIP5, CLUH, MYL6, SEC23B, TRIOBP, CBR3, PCBP2, TFPI, PKM, TRIM28, GMFB, KDELR1, ACO1, YWHAZ, HSPG2, RPL4, KARS1, DARS1, RPL18, PHLDB1, SUPT16H, XRN2, ALDOA, ACTC1, VPS16, MMS19, AIMP1, YWHAB, TMX1, EPB41L3, IGF2BP2, GGCT, CHD4, PSPC1, CCT4, ASNS, COPB1, XPO7, ESYT1, PLAT, ACBD3, HSP90AB1, GLO1, ERAP2, PPIB, MTAP, GLIPR2, FKBP2, NEXN, TMED4, TPD52L2, HSDL2, LAMB2, MMP1, CLPX, OSTC, ANXA2, FAM234A, SLC2A1, PPME1, YWHAQ, TNS1, ABCF1, TNFAIP8, TM9SF3, ABCC1, KANK2, MTHFD1L, UBR4, TIGAR, SPCS2, DCTN3, COPS8, TBL2, PDCD6, PPP2R2A, EMC4, PACSIN2, SCYL1, G3BP1, GALNT1, KCTD12, EIF4H, XRCC6, FTO, ACP1, SLFN5, MYH10, RBMS1, HAPLN1, GC, SLMAP, BAG6, LOXL2, TIAL1, NLN, SAMD9, MGAT2, RAE1, LANCL1, ACP2, SACS, RDH11, DDT, PVR, LTA4H, CLCC1, ATP6V1A, CKAP4, H2BC11, SLC16A1, FSTL1, EIF3A, SRM, ETF1, RCC1, RNPS1, SNX2, EWSR1, HADHA, AGPAT1, RACK1, FAP, PURA, MMP2, SFXN3, CCS, ACIN1, ANP32E, NUCLEOLIN, MRPL39, DDX39A, GOT1, YWHAE, RPL23, ACSL3, PCYOX1, STX18, LAMTOR1, AXL, MRPS27, PSMB3, CLIC4, ENOPH1, MLEC, NPEPPS, TMPO, MBNL1, H6PD, NCLN, CAST, DNAJB11, ACTN4, SNRPD3, SUCLG2, FLOT1, ACAA2, GPAA1, SLC25A24, PIGK, GMPPA, SNRPE, CRLF1, FH, HNRNPA0, TOR1A, SKIC8, UMPS, PDXK, USP11, DYNC1LI1, NPLOC4, PGD, HIBADH, RO60, MTCH2, FLNC, PFKL, ELMO2, RPL35A, NUBP2, RPL27, TUBA1C, RPL17, ARL1, KRT16, SPTAN1, TMEM33, SCRN1, MAN2A1, TPM1, GAPDH, PLG, LMAN2L, ITGA5, DOCK7, KPNB1, PSMC4, MYADM, CAT, EIF3E, CSNK2A1, COL1A1, MAN1B1, BLVRB, RAB5A, PRDX4, CAB39, SH3BGRL3, CLIP1, SRRT, TUBB3, EPS15L1, RAB32, CMAS, VARS1, AHNAK, PPFIBP1, RMDN1, SERPINE1, RRM2, EIF4B, MYOF, SDF2, ATP1B3, TGM2, PICALM, NUP214, LMAN2, MANBA, CDC42, YIPF6, PFKP, ACADVL, IKBIP, COPS6, PPP6C, TFRC, TGFB2, ALDH7A1, CAPNS1, TXNDC5, DDX21, DAZAP1, EMC10, WLS, HNRNPDL, MYDGF, DDX50, PPT1, TCAF1, CD9, COL5A1, TP53I3, DCTN2, GNPDA1, OGA, TXNL1, NUDT21, IPO4, ACTA2, AKR1A1, GGH, PPP2R5E, ABCB6, LIPA, RPL22, STMN1, ITGB5, RAB10, PRPF19, TPM4, PSPH, HK1, PRPF8, TGFB1, COL2A1, CDK6, RBMS2, CTTNBP2NL, CD44, SNRPB, DBN1, TRIM4, MRPL49, GPC6, TRNT1, SNU13, SEL1L, GMPS, ATIC, MBNL3, GRHPR, FHL2, PDIA6, SEC22B, ITGA2, PABPC4, EIF3B, PAK2, SEPTIN11, METAP2, CAVIN3, PTGIS, AP2A1, KSR1, POLR1C, CTTN, CAD, PMPCA, EIF3M, TOM1, CD38, DECR2, NOTCH2, TOP2A, TXN, SNX9, FSCN1, ALDH1B1, FAT1, WNK1, FOXC2, RPL30, FARSB, SLC25A4, RAB31, HSPD1, CRYZ, CYP2S1, HPRT1, DCTN1, BTAF1, RBM14, MACROH2A2, TRA2B, ATP2B1, MVP, TXLNA, RAB5C, UQCRC2, SDHB, LGMN, SMU1, FARSA, SERPINB8, DCTN4, MAP1S, SF3A1, ICAM1, GPI, API5, BUB3, NAA15, RAB8A, ENO3, IDH3B, HSD17B11, PHGDH, IST1, TPM3, NDUFS6, TUBA4A, ACTN1, ANXA6, AGPS, ECPAS, LONP1, MYO1B, TPI1, NNT, PCK2, EEF1D, TUFM, ERP44, NRP1, PSME2, AKR1C2, FOCAD, UAP1, HEATR1, RCN1, GLG1, RAD23B, LMAN1, HSPA13, OPTN, PMM2, USP7, KRT14, TRIP6, SNRNP200, PDCD4, RTCB, ATAD3A, KRT18, CYFIP1, USP5, CAND1, MYO1C, NOP56, PTPN11, RNPEP, HNRNPH2, SLC12A4, NUMB, DRG1, TMEM126A, RPS18, ACOT1, STAT2, SEC24B, PTPN1, RBBP4, HSD17B4, CACNA2D1, GALNT2, GBA1, CCDC6, P4HA2, ARFGEF1, ETFA, SEC23A, DCUN1D1, TUBB6, DNAJC10, VBP1, PCCA, EEF1A2, RBPMS, NAMPT, NOP58, TAP1, LOXL3, KRT1, ITGAV, NUP62, LAMP1, CYP1B1, PRAF2, ALB, PYGB, ALDH9A1, PIGG, PPP5C, TOMM40, PRKCSH, MAP4, SIPA1L1, COMT, UNC45A, EMC3, EIF4E, HDAC2, NAT10, PPA1, VDAC3, CTNNB1, WDR11, PAFAH1B1, CFAP20, ANKH, DNM2, THBS2, ALCAM, ATP5MK, ARFGAP1, DDB1, CYP51A1, MFF, CD248, PDCD6IP, ITGA3, PGM3, SRSF7, EHD2, NNMT, SCFD1, LAMC1, SPECC1L, FHL1, COL4A1, S100A11, ACTR2, TNFRSF10B, NPTN, UBASH3B, ACSL1, HYOU1, WARS1, GNE, ENPP2, ANTXR2, KRT7, MBOAT7, TOR1AIP1, TK2, NOMO2, MAPRE1, PDIA3, DSP, PSMA2, PLEC, RAP2B, PPP1R18, MOB1B, MAT2A, DHX9, PTGR1, CCAR2, PRMT1, WDR3, IDH3G, GET3, TPR, PHF5A, TCERG1, ARPC2, KRT6A, PSMD1, LRPAP1, HNRNPUL2, IRF2BPL, RECQL, OCIAD1, CRYAB, NUDC, QDPR, SSB, UQCRC1, SEC13, ACLY, VAPB, NAGLU, VCP, PTPA, P3H4, PSMB2, COL6A3, FNDC3B, ME1, RPS12, CAPRIN1, NUP50, XPO1, EDEM3, TUBB2A, UQCRB, RCN2, PGM2, SMARCC2, CRTAP, HSP90B1, SEC31A, ATAD3B, MFGE8, IAH1, DDRGK1, VPS35, PABPC1, HACL2, CAV1, TRAP1, SYNCRIP, PCMT1, RAPH1, SAMM50, AP1G1, IARS2, SCARB2, PDE3A, UBA1, DDX1, SEC11A, MARCHF5, ASCC2, C1QBP, GK, WDR1, MCM4, ERP29, CDIPT, ATP11C, GNL3, RASA1, ASCC3, YARS1, RPS20, CANX, TAGLN, NEFM, ACOX3, ZFR, PDAP1, POR, MANF, SAE1, COG8, PALLD, FKBP10, ENDOD1, UBE2N, PFN1, SNX12, GPD2, ARL3, NDUFA11, FBL, AFG3L2, EIF3I, GLS, ARL2, RPL9, CISD1, RBM39, MEST, PCBP1, VIM, MOGS, P4HA1, PLOD1, RAN, NUMA1, ADAM9, ENPP1, YIF1B, RAP1GDS1, PSAT1, CUL5, HSPA9, PGRMC1, RPS16, GART, GSTK1, UROD, CRELD1, RPL7A, PLIN3, ETFB, RAB11B, LMNB1, NONO, MGST3, KTN1, NUP205, PRKAG1, CD63, GNAI1, LUC7L3, APEX1, CRIP2, CNDP2, THBS1, NUP88, SEPTIN9, GOLPH3, AP3M1, BYSL, PPM1A, INTS3, LRRFIP1, ATP5PB, ALDH18A1, ADD3, TSLIG3B, CPOX, UGGT2, DDX17, PSME3, AP2A2, RPL13A, HSPA1A, TST, OXSR1, RAB8B, PRPF6, BGN, MACF1, ILF2, TBC1D15, SUN2, RPS3A, HNRNPUL1, MDH1, FARP1, DYNC1H1, LIMA1, B3GAT3, OAT, LPP, ST13, SEC24C, MTDH, USP9X, TOP1, COPE, UBE4A, ATP6V1H, H2AC4, SYNE1, MRPS34, TNC, MIA3, RFTN1, CSTF2, DLD, MRPL1, NDUFV2, ITGA4, EMG1, FBLN2, SLC25A3, NAPA, UACA, IGFBP7, NT5E, NAP1L4, RPL3, SF3B1, PTGFRN, RBM25, SDF4, APP, MBLAC2, REXO2, THRAP3, MT-CO2, MRPL48, ABAT, KRT9, GSR, MTHFD1, RPS29, POSTN, GBF1, EDC4, SH3PXD2B, PWP2, ATP1A1, TJP1, CALR, SART1, IGFBP4, SF3B3, USP14, ARHGAP1, GAR1, SRP68, LRRC59, GSTP1, SLC3A2, TRAM1, RPS19, OGDH, EPRS1, GOPC, KIFBP, ALDH2, ATP5F1C, DDAH2, SAFB, PSMD3, MYO6, NDUFS2, PXDN, PSMG1, CYB5R3, LNPEP, ARMCX2, RPL22L1

Column: 41598_2020_60065_MOESM7_ESM.xlsx-Table_S11-Gene_name; 41598_2020_60065_MOESM7_ESM.xlsx-Table_S11-hsa-miR-27a-5p_predictions
Caption: an unspecific negative control (n.t. siRNA). Detailed proteome data are given in Supplementary Tables **S11**  Supplementary Table S11-S12-S13-S14
Genes (1463): YIF1B, EPB41L3, USP39, FBN1, POTEE, OSBPL8, CDH2, ARPC1A, NSF, ECI1, CNDP2, CLIC1, TEX10, PLS3, P3H4, MOGS, PRPSAP2, CORO1B, BOP1, PDXDC1, SEC24B, CNP, PAFAH1B1, ESD, PSME3, CAPRIN1, FASN, SDF4, ANP32B, CDK5RAP3, ASS1, B4GALT1, RAB35, ACAA2, ELAVL1, PSMC4, SLC39A7, LUC7L2, VIM, GNAI3, XPNPEP1, CAPZA1, LMO7, HK1, ARF5, CTBP1, RCC1, SLC3A2, CDC42BPB, GNB2, TPI1, HDGF, USP5, VASP, RAB6C, NUP43, PSMA6, ANXA6, GAA, AKR1A1, LMNB2, NDUFS2, CISD2, TPR, ACADM, CTTN, PDAP1, RPL13, API5, MEDAG, MINPP1, MANF, MYADM, NPC2, SFXN3, PDCD6, CAPZA2, NAMPT, P3H3, ATP2C1, PSMD2, KIF5B, HSPH1, APPL1, NOMO2, RPS3A, SNRPA, SUCLG2, TAGLN, HNRNPUL1, PRDX3, SQSTM1, ACBD3, LDHB, DHRS4, LMNB1, FNTA, UBE2K, GNAS, AP1M1, ACO2, PHF5A, ME2, NAGK, RPS9, PMPCB, GLRX3, COL6A2, ASCC2, U2AF2, FLNC, YARS1, FAM114A1, ERO1A, PSMC2, ACTB, SLC25A24, KHDRBS1, CTNNA1, RAB1B, SERBP1, PGD, SMARCC2, THOC1, DNAJC3, CKAP4, STAT3, OSGEP, EIF4G1, COPA, SLC25A22, NAV1, PGRMC2, TOR1AIP1, ILF2, GAPDH, ACTR2, ARHGAP17, ADH5, NIBAN2, ALB, SND1, LIMA1, ZFPL1, ARHGEF2, CSTB, DNAJC13, G6PD, RPE, PCBP2, HNRNPM, CAP1, TJP1, MRPL15, NDUFA8, RAB34, SDF2, UBR4, UQCRC2, FN1, APMAP, NUP93, SRSF6, CARS1, AKR7A2, FKBP9, FLOT1, MRPL44, EHD4, ALCAM, GJA1, PRKCA, EEF1D, LONP1, TUBB6, LAMC1, REXO2, LANCL1, PDIA5, UBE3C, RPS15A, VAT1, RAB6A, EMILIN1, PRPSAP1, DRG1, MTFR1L, RAB10, IMPA1, SMS, ASCC3, SSR1, COPS4, COL1A2, RBFOX2, NDUFS1, EDC4, SLC39A14, GNG12, MAT2B, TFG, DDAH2, PDLIM7, TSPO, PPA2, LASP1, DDRGK1, CRYZ, SYNJ2BP, ATP6V1B2, PLEC, TOMM34, GLG1, AP1B1, EIF3C, DDX17, ERAP1, ITGA4, ENO2, SDHB, STRAP, HSP90AB1, LUC7L3, ATL3, NCEH1, GORASP2, PSME1, PFDN5, CYFIP1, IRF2BP2, OLA1, CTSB, MICAL2, POR, ANXA7, GSTM3, MACROH2A1, YWHAZ, PYCR1, SCFD2, TMED2, HNRNPH1, EMC3, LAMA4, UBXN1, ANP32E, WDR1, CALU, DDX50, TNPO1, RMDN3, MGAT2, NUCB1, HNRNPC, CNBP, TXNL1, PRMT1, DCTN1, PC, SEC24D, TKT, AK2, DARS1, KIF2A, RAB13, SUPT16H, ERP29, PSMD5, PPP3CA, CNOT12, GALNT1, RAB22A, AHCYL1, RRAS, ATP1A1, MYH9, LSS, PDIA6, PCOLCE, TARS1, SLC25A12, CRKL, ECE1, ARFGAP1, OS9, AP2B1, CDH13, COL6A3, FBLIM1, PARP1, FLNA, CCT8, FKBP7, HACD3, MMP14, NSDHL, CLTC, ZYX, SSB, GSTP1, ALDH3A2, PGLS, SRM, CRTAP, RPL35A, PSMD14, GET3, SRP72, ILF3, TAGLN2, HIBADH, SEC23A, ATP6V1A, CNOT1, ADK, PDIA4, PI4K2A, TXNDC5, TUBA4A, FSCN1, TWF2, S100A11, ESRP1, NT5E, TPP1, HSDL2, COPG1, MVB12A, SERPINH1, UBA1, LRRC59, PFN1, CNTNAP1, SRPRB, OAT, GOPC, STEAP3, ICAM1, G3BP1, CSRP1, ERGIC1, EGFR, WDR77, RAB2A, STX8, PPP2R1A, MACROD1, DIAPH1, FERMT2, DYNLRB1, MRPL49, UBA6, FAP, CUL5, CFL1, MBNL2, REPS1, ACO1, ADAM10, ISOC2, DNAJB11, RUVBL2, DYNC1I2, TCERG1, EMC1, NRP1, ACSL3, RCN2, NEK9, CRIP2, ADD3, RPA1, RDH11, IDH1, ACADVL, STAT2, SUMF2, MTHFD1, SPTBN2, MARCKS, RPS14, GRB2, PDHB, HNRNPF, PHB1, PICALM, COPS7A, DPM1, TES, MYOF, SCYL1, HMOX1, GFPT2, SNRPA1, MLEC, GOT2, MFF, RAB32, PKM, TUFM, VPS11, PRKAR1A, KARS1, RPL18A, SNX4, AGPS, UBE2M, EFTUD2, CD2AP, MMUT, RBBP7, CORO1C, TP53BP1, YLPM1, UMPS, H2BC12, ARCN1, MYO9B, PRKDC, NMT1, AMPD2, PSMD4, ARMCX3, UGGT1, DNAJC10, CNN3, CTNND1, TBL2, TOR1B, YBX1, NT5DC2, TOLLIP, PSMC3, NAP1L4, TTLL12, EIF5, PCMT1, DCPH1, CTHRC1, HSD17B4, EIF3G, CCT4, SSBP1, RPL27A, LRPAP1, ANTXR2, RNF213, LRP1, HM13, DDX5, ASMTL, SEC61A1, GNS, USP10, LRRC47, ITGB1, CKAP5, ABCD3, KRT10, EPS8, PCNA, PEDS1, EPHX1, ACAD9, TGM2, TMCO1, PYGB, ATP6V1H, HMGB1, ITGA11, PCYOX1, ECHS1, HADH, ALYREF, CYB5R3, TXNRD1, TOMM70, CANX, MTAP, ATP5F1B, TNC, HNRNPA1, KTN1, PON2, COX5A, UBE2L3, NANS, NDUFS7, DDX3X, TMX3, UBE2N, SEC23B, CAV1, EIF4G2, NME2, PDGFRB, PSMA4, ACOT9, SLC7A5, FXR1, HSPB1, RANBP3, AP3M1, ADD1, SLC25A10, AKR1C3, PBXIP1, THBS1, SNTB2, THUMPD1, RPS16, EIF5B, EEF2, SURF4, NDUFA12, SOD1, ALDH2, ACTR3, PTBP1, FUCA1, SRSF3, MACF1, CYCS, HEXA, RBM12B, MIA3, HUWE1, FARSA, ACTN1, ASPH, FECH, NBAS, KIAA2013, DNM1L, PPP5C, ATP6V0A1, MVP, EPHA2, TRIM28, BCAT1, RBM14, ARF4, FXR2, ATP5PO, MRPS22, ATAD3A, MAT2A, PLXNB2, AP3D1, SF3A3, OTUB1, XRCC5, ATP5F1C, NIT1, PLD3, NCBP1, ESYT2, EIF3L, GBF1, RDH10, NUDT5, COMT, MDH1, IGF2BP1, AIDA, GPC1, MPRIP, NONO, ARF3, RDX, APEX1, ADSS2, CALR, PRDM7, SRSF1, ATP5PD, IRF2BPL, SDF2L1, EIF2AK2, COX6C, HTRA1, AAK1, CAT, P4HB, ACAT1, WASHC5, SLC12A4, RPSA, EIF4H, PSMD8, USP14, SEPTIN9, AK1, TMEM43, AFAP1, GLB1, ITGAV, ALDOA, IAH1, PARK7, RAB3B, GSR, MYH10, XPOT, ARL8B, SUN2, SEC31A, EHD2, SH3PXD2B, DECR1, LNPEP, GPI, HSPG2, PPME1, TRMT10C, NIPSNAP3A, VAC14, EIF2S2, SRR, DNMBP, KDELR3, FAM114A2, UBAP2L, PAFAH1B2, SRRT, CCDC47, NUP98, LAMP1, TRIM25, RPS15, LSM2, CSE1L, APLP2, VDAC2, HNRNPU, EMD, NCOA5, SF3B3, PSMB6, STT3A, YWHAG, PSMD11, GNL1, RPL26, RPN1, TUBB2A, ARPC1B, PDLIM5, AFG3L2, RIN1, SPTAN1, PGM2L1, NPM1, DDX46, VAMP3, STX5, SH3KBP1, ACAT2, PNP, CAVIN1, IARS2, SDHA, NIPSNAP1, TMX1, CACNA2D1, ATXN2L, PPP2CB, RPL14, PPIA, U2SURP, NUP155, RPL23A, RPS27L, HSPA5, NNMT, CAPN2, TM9SF4, NAPA, MAP2K1, ALDOC, YWHAH, NIT2, HSP90AA1, APEH, CPNE1, NUDCD1, GRSF1, ERP44, MCU, NCLN, NUP205, LMNA, CAND1, LSM12, UCHL1, RCN1, CD63, SFXN1, PSMB5, KRT1, MAP1B, FKBP3, MRPS34, PCBP1, APRT, CCT5, PAPSS2, DES, BZW1, PRKCSH, HSPD1, IPO7, H4C1, FH, PSMD13, ANO10, NOP56, ANPEP, SUPT6H, H6PD, PMPCA, CAPNS1, CELF1, FUS, HOOK3, CMPK1, RACK1, VDAC1, RAB18, DBN1, HADHA, ECH1, CALD1, XPO7, CUTA, GANAB, MTHFD1L, GSS, MAPK14, SEC61B, SAE1, P3H1, CTNNB1, HSPA9, ANXA4, NQO1, BAX, CTTNBP2NL, FUBP3, SNU13, RANBP2, ITGA2, PRDX4, DOCK7, SCARB2, LGMN, CDK6, ILK, GSN, PAICS, GLS, FLNB, CTSC, KLC1, AHNAK, IMMT, CPOX, MFGE8, UROD, SEC24C, ACOT8, SLC25A13, SBDS, MAN2A1, ADAR, MYO1B, LSM14A, PLAT, SCCPDH, PURA, VAPA, PITRM1, EIF3B, TFRC, SRP68, VPS35, POSTN, DSTN, RPL13A, EIF3M, CAST, AKR1B1, RPN2, EXOC4, HNRNPA0, UBA5, HLA-A, NUMA1, NDUFA9, MON2, HYOU1, PAPSS1, LMAN2, NUP160, PRKAR2A, AP2A2, DPP3, RPL8, PELP1, COG1, LAMB2, TOR1AIP2, TOMM40, ARIH1, IRGQ, NAGLU, GCN1, RAB5A, PGM1, TRAP1, EIF2S3, SEL1L, ENO1, TGFBI, UGP2, MYL12A, MRPL4, RSU1, ATP2B1, ITIH2, PLCH1, RPRD1B, MAN2B1, ARPC2, MAP1A, GDI1, BCKDHA, PURB, BTF3L4, NOP58, VCAN, ENPP1, MMP2, ETFDH, ARPC4, LRPPRC, PGK1, ARL1, SRP54, CBR1, TPT1, RO60, SIPA1L1, UBXN4, CNN2, CTSA, EIF5A, YWHAB, XPO1, IGF2R, SYNJ2, SLC25A3, PFKL, DKC1, SLFN5, HNRNPR, H3C1, YWHAE, SEC14L2, TCF25, PRKAA1, STX7, SKIC8, RBMX, HNRNPA2B1, IMPDH2, ATAD1, SNRNP70, MRPL37, DYNC1H1, UPF1, SNRPB, DDX6, DPYSL2, PIGS, GNAI2, DBT, SART3, UFL1, GSK3A, MRC2, OCIAD1, PDLIM1, CBR3, GOLGA3, TPM4, EZR, DLST, RARS1, PNPT1, RCN3, PPM1G, CUL4B, SNX6, DDX19A, MAN1B1, HSPA13, CCT6A, PPP4R1, PRDX2, ARSB, EIF3I, PXDN, CPQ, FLOT2, SEC63, MTHFD2, ADRM1, COPS8, PTGR1, ACTN4, EPRS1, ACOX1, CD81, ARPC5, AP2M1, PAPPA, SRPRA, ANXA2, SEC24A, CAPZB, ARFGAP3, HDLBP, NUCLEOLIN, AHSA1, DDX39B, COLGALT1, ACLY, RTCA, HNRNPD, CACYBP, MATR3, PRDX5, VCP, USP9X, UAP1, IDH3G, PRDX6, RAB8A, STC1, EIF4E, KRT2, COL6A1, NARS1, PAK2, RALA, CNPY2, HK2, NNT, SUCLA2, ANXA11, PSMD12, DCTN2, TUBA1C, PRDX1, RIC8A, RAB1A, GBA1, TXNDC17, SPAG9, MYL9, FABP5, FHL2, DYNC1LI1, CSDE1, SERPINE1, TRMT112, SLC25A1, RUVBL1, HNRNPK, USP7, ANXA1, TM9SF3, CARM1, SKIC3, RHOA, GSPT1, RPS27A, EEF1A1, CIAO1, CDC42, SEC13, INTS11, RAI14, ATP5F1A, VCL, EHD1, PLOD2, FAHD1, GALNS, CRK, TWF1, PARVA, STK24, CBX3, EDIL3, MAP4K4, MRPS2, HARS1, HNRNPH2, LPCAT2, PDE12, MAN2B2, RPL3, GMPPA, RHOC, RAB11B, RANGAP1, MAP4, VPS33A, RAP1A, SACM1L, RPS23, PUF60, PLBD2, COL1A1, DHX15, DBNL, SF3A2, DLD, HTRA2, GPX1, ACSL4, MBOAT7, AIFM1, GLRX, SF1, PPFIBP1, PDPR, PTGES, BUB3, GRHPR, UFD1, BTF3, GFPT1, RHOT2, PPM1F, TMX4, L3HYPDH, TARDBP, CAPN1, PSMA7, RPS2, PSMD7, RPL10, TKFC, PDLIM4, DCTN4, HADHB, SNX12, ANXA5, SORBS2, RAN, RNH1, RRBP1, ATP6V0D1, PARP4, CSPG4, UBA2, TIMP1, RPL11, NDUFS3, GMPPB, PFAS, HDHD2, TOM1, SNRNP200, ACAA1, BROX, RBM4, ALDH16A1, GRPEL1, PHLDB1, PPP1R12A, RASA1, ACTC1, LAMA1, TMPO, AP3B1, ARHGAP1, IDH2, CDC37, VARS1, AIMP2, KRT9, HSPA4, AARS1, ARHGDIA, ALDH4A1, RAC1, RAB4B, TALDO1, SQOR, GDI2, WARS1, RECQL, NR3C1, ITGA5, HPRT1, SEPTIN7, UBA3, PSMD1, GOT1, CPT2, TMEM214, TMED7, PREP, USP15, LMAN1, EOGT, PHB2, DNM2, PACSIN2, ACTBL2, STAM2, HNRNPAB, TCIRG1, OXSR1, GNAQ, NUDT21, UBASH3B, FNDC3B, PALLD, EXOG, PRPF19, CIRBP, CBX1, CNN1, UGGT2, USO1, AP1G1, PPP2CA, POLR2C, ATP5PB, GOLIM4, GPC6, CSTF3, PPP1CB, PRPF31, SERINC1, CCAR1, EIF3D, RRAGA, CHCHD3, SLC1A5, WDR5, NUP88, PSMB2, DCXR, ARF6, MSN, SUGT1, TRA2A, SGTA, ESYT1, ARSA, PSMC6, G3BP2, CTSD, AGFG1, KDELR1, GART, TPP2, KHSRP, SSRP1, SET, HAPLN1, CEP170, JUP, UBE2D3, SPTBN1, TUBB3, PSMA5, XRN2, GOLGB1, SEMA7A, PSAT1, GLUD1, COPB1, CLPTM1, RAD23B, RAB21, ARL3, TMEM165, IDH3A, PGAM1, CPSF1, NDUFB4, RBM39, B2M, CS, PPP1R7, CCT7, RPL15, EIF2A, IPO9, DDOST, RAB7A, HSP90B1, RSL1D1, AKAP12, MYO1C, SELENOF, CAPG, RPS20, EDEM3, PLAUR, TUBB, STIP1, PDCD4, FKBP10, NAA25, NCSTN, HSPA1A, PCK2, P4HA1, AIMP1, OXCT1, P4HA2, SEC22B, ALDH9A1, FBLN1, TCP1, ABHD10, RTN4, DSP, SCRIB, EIF4A3, PRMT5, GTF2I, RETSAT, ATXN10, CHPF, SEC16A, ACP1, RPL28, PTK7, ALDH18A1, IKBIP, PTGES2, EIF3A, LAP3, CYC1, RCC2, ERLIN1, TLN1, TM9SF2, MAVS, RAP2B, GALNT2, ENDOD1, EEA1, CD44, RPS18, COPE, MEST, SH3BGRL3, PITPNB, GOLGA2, METAP2, CSTF2, RBMS1, HMGCL, NPLOC4, ALDH7A1, ABCC1, SAFB, ACTR1A, FARSB, DNAJC11, SMCHD1, SCAMP1, PLIN3, PAWR, PHGDH, CSNK2A2, SAR1A, LOXL2, FKBP14, RPS4X, CAD, LPP, ASNS, ITGB5, PABPC1, VDAC3, TNFRSF10B, MGST3, XRCC6, ALDH1B1, GNA11, PML, RNPEP, AP2A1, FGF2, BSG, IGF2BP2, CYP51A1, GATD3, GFUS, ATP5ME, PSMD3, PEPD, PTGS2, TMED9, UGDH, PRKCI, TUBB4A, CCT3, ENG, SLC30A7, EIF4A1, SFPQ, BAG2, TMED10, MRPS23, ACOT7, LDHA, IPO4, RFTN1, ARL6IP5, PDIA3, WDR11, OGDH, STAT1, PLOD3, PABPC4, YKT6, RPS3, YARS2, CD109, RPLP0, PLOD1, PROCR, NT5C2, FUBP1, PFN2, ARPC3, SERPINB6, ATP2A2, GNB1, ITPA, UQCRFS1, CD276, RPL7A, WASF2, FKBP4, LTA4H, ACIN1, UACA, PSMA2, SF3B1, SEPTIN10, FHL1, MYL6, CRLF1, IDUA, MDH2, PRKRA, PRAF2, NAA15, PRPF8, STXBP3, DAZAP1, ALDH1L2, SF3A1, NPEPPS, SAMM50, TUBB2B, GPS1, PPA1, MYDGF, IQGAP1, NUTF2, ITGB3, SH3GLB1, HSD17B10, MRPL38, PGM2, LARS1, HNRNPA3, PDHA1, RTRAF, YWHAQ, PGM3, AHCY, AAAS, SARNP, RALY, ABCE1, ERGIC2, SHMT2, TRNT1, DDX42, PA2G4, PRRC1, HNRNPL, YIPF5, DDX1, DPYSL3, STOML2, NUCB2, PSMA1, RPS6, LETM1, PPIB, FLII, DDB1, PTRH2, EIF3H, LACTB, CPNE3, RBM25, TSLIG3A, COPB2, EIF3F, EIF2S1, HACL2, GMPS, NUP133, PDCD6IP, MRPL47, MAPK1, UQCRC1, DNAJB4, IARS1, GLRX5, TRIO, SEC11A, GFM1, MTDH, SPTLC1, SLC25A11, KPNB1, IPO5, FBLN2, SYNCRIP, PEBP1, TMED1, TGFB1, SOD2, HNRNPUL2, RPL22, ETFA, CCT2, TRA2B, POFUT1, ETF1, GPD2, POFUT2, RPS24, ALG5, PSPC1
